Paper: PMC2582983
Gene lists read by software from the paper's tables and supplementary files (Rummagene). Names were converted to human gene symbols, whatever the organism studied; row order is not kept.

Column: msn214_mbe-08-0522-File008_msn214.xls-Table_S3b-Unnamed_1
Caption: [Supplementary Data]
Genes (1710): EFEMP1, GABRA1, EIF2B4, POU6F2, NCF1, AIRE, ERCC3, CCT5, CD151, DDIT3, STAT1, LARGE1, POLH, CBFB, PPP2R1B, GTF2IRD1, OPA3, TBX1, CCN6, LIPA, BAAT, EPM2A, GJB4, LIM2, NOG, SNAI2, CHMP2B, CD19, CFTR, SLC17A3, MPL, SRY, CLDN19, HSD3B2, ATP6AP2, SNX3, PMS2, PRX, GCSH, ARG1, GATA1, COMP, PLOD2, STAR, SHROOM4, GJA3, MYO3A, SLC5A5, SLC22A4, TPO, MYH11, UCP2, MMP1, COL11A1, ELANE, CDK4, KCNQ3, ALPL, COL9A2, COMT, SYN2, GNMT, CCL26, HOXD10, TPH2, VWF, DSC2, TRPS1, INS-IGF2, DSG2, VHL, SOX3, PCCB, WNT4, ALB, NSD1, CLCNKA, SHH, CHRNA2, FOXE1, FTCD, SAMD9, AK1, HSD11B1, CNGA1, APTX, GHRHR, PIGA, RBP4, B2M, IFNGR2, TMEM67, HMGCL, PKLR, CFD, HADHA, ASPA, TNNI2, PLEKHG4, CHAT, PHF8, SGSH, PPT1, GC, PDCD10, HPD, HSD11B2, BCS1L, DHH, MMACHC, CLCN5, P3H1, MYF6, CRX, FTSJ1, MPI, SLC19A3, SBF2, CACNA1F, EP300, SOX9, PADI4, NRTN, FGFR2, TLR5, ALDH4A1, FZD4, TGFBI, HABP2, RPGR, ANKK1, KRT16, XPA, HESX1, TLR2, BFSP2, SGCD, EPB42, KLK4, HTRA1, ETHE1, PLA2G2A, YWHAE, DYM, HOXA11, RAI1, ADRB1, NLGN3, WFS1, CHRNG, SNCB, TRHR, CD247, APOA5, ALOX5, CBLIF, TAL2, TOP1, TMPRSS15, MLPH, HBG2, SCGB3A2, TCIRG1, MSX1, RFXAP, COL1A2, CCND1, SP110, MTR, PFKM, UMPS, DLG5, SUOX, RNF139, BBS10, KCNE3, CPT1A, NUP214, CSTB, MKKS, XYLT2, ALDH5A1, SLC26A2, PDE6B, GMPS, ATCAY, MEN1, GP1BA, TGFBR2, MCM6, CERKL, HLCS, NPHP4, GLI2, DTNBP1, TP53, ATP2C1, CABP4, PHEX, SECISBP2, CDKN1C, PKP1, FXYD2, NUMA1, HNF4A, AGRP, FKRP, PRPF31, GNPTAB, IMPDH1, LRP2, BPGM, CYP2R1, ZFAT, CACNA2D4, KIAA0319, BMPR2, TERT, IL10, ATIC, NOTCH3, SEPTIN9, DRD3, GATM, DAD1, SLC10A2, UBE3A, MYOC, EYA1, ARHGEF9, PRKCA, CHST3, SGCE, GGCX, GFAP, MITF, KIF5A, PRPH, ANK2, LAMA3, CLCN2, C9, GSS, HPS3, GALE, SPINK5, PLG, ZNF41, POU1F1, HR, UGT1A6, BCOR, ENG, TTN, DARS2, THRA, KCNA1, PHF6, COL10A1, SDHC, ATXN7, APBB2, ATP1A2, ABL1, POR, FGB, ALG9, APOB, IRS2, HCN4, STS, FBLN5, PPARGC1A, ERBB3, CYP27A1, VPS33B, PHGDH, CYBB, PLAU, STRA6, NDUFS4, BUB1B, ATG16L1, RDH12, OPA1, CC2D1A, GFM1, MALT1, UROD, FKTN, DSG1, LDB3, QDPR, PRKCSH, SNCAIP, PYGL, PEX2, MC3R, ARHGEF10, L1CAM, BTD, RRAS2, RPE65, PKP2, ACTG1, CRYGC, MMAB, MEFV, KRT13, EDNRA, VPS13A, XRCC3, TRPM7, FGF3, FRZB, CCDC50, CRYAB, TPM3, GDNF, TRPM6, CRTAP, TAT, CYP3A5, MYO1A, SI, KCNQ4, TGFB3, CLN5, GRM6, CD3G, OXCT1, ATXN3, LEF1, ZEB2, SH2D1A, NGF, IGFALS, CASP8, AMELX, PON1, GJB2, SLC6A5, INSR, SYN1, PCDH15, PROKR2, EPHX2, TGFBR1, BBS4, PTPN11, ACTA1, CACNA1S, GNRHR, CD3D, ITGB4, VKORC1, ACVR2B, DHCR7, ERCC1, OCRL, SLC6A2, TMPO, F2, OPCML, NDUFS6, PROP1, ATP2A1, RTN4R, ABCC9, MYO9B, SPART, SPTA1, COL3A1, SLC1A3, FTL, OTOF, SALL4, CTSD, PAPSS2, LRRK2, SLC7A9, CLCN1, DLD, ADD1, DNAH5, PSTPIP1, ALX4, TG, TMIE, SLC4A1, COL17A1, EPHB2, MAPK8IP1, ABCB7, KRT12, TKT, IGF2BP2, HSD3B7, SLC25A3, MFSD8, MATN3, CTNNB1, CLN3, RBBP8, PAK3, CXCL12, SERPINA10, GNPAT, CHD7, NEB, VANGL1, MANF, NIPBL, MAPK10, SLC2A2, AXIN2, ABCD3, MGAT2, SLC25A4, ALDH7A1, CACNA1C, FBLN1, FAAH, SIX1, SEC63, WDR36, ITGB2, GABRB3, PTS, HIBCH, MYLK2, PEX6, TCOF1, GALNS, MAOA, SIX6, CDKAL1, GNAI2, RHCE, CNGA3, POLG, GDAP1, ZNF750, FAH, AASS, SSTR5, COL7A1, BCL2, ALOX5AP, PTPMT1, TPM2, COL18A1, NAGLU, CACNB4, PTH1R, CEL, CRYBB3, PTF1A, CR1, CLDN1, VDR, TRIM32, GABRG2, NDP, SLC2A1, ASCL1, HSPB8, TSG101, PLA2G6, TREM2, C1S, NAGA, ICOS, RETN, KL, SRC, EVC, PTCH1, FUCA1, TSHB, TFE3, PRSS12, C8B, ARSA, F9, GCDH, FMR1, KRT4, TCN2, ZNF365, ZIC3, LIG1, TECTA, OSTM1, ZFYVE27, PDHA1, MBL2, LYZ, RAC2, MYCN, GABRA2, ACADVL, SDHB, MFN2, HAX1, CR2, TMC1, CUL7, SLC6A19, MRE11, MMP2, TRIOBP, DPYS, OPTN, SLC6A3, FANCF, HYCC1, BCL7A, LPP, ALG1, UCP1, MMP13, IGF2, SOD1, USP9Y, CYP4V2, FGG, LAMB3, SCN5A, DSG4, NDUFS8, WNT7A, IDS, APOA1, GRHPR, KCNE1, ZMPSTE24, RAP1GDS1, PIP5K1C, ANK1, CHRNB2, SLC19A2, PHKA2, DMPK, MTMR2, PPARA, CDSN, NEUROD1, CRB1, HOXD13, SLC12A1, APOA2, EPB41, SIM1, ABHD5, A2M, PHYH, NEU1, AGXT, CFC1, EPHX1, FGF14, RNASEL, ERCC8, GK, GFI1, IL6, KCNJ1, GM2A, UBR1, ATP8B1, AGA, KRT6A, F5, ACADS, BRCA1, OTX2, FCGR2B, OAT, SETBP1, PRKAR1A, MSH6, DCX, PHKB, PRKCG, RAX2, SELP, RAB3GAP1, ATL1, NOD2, EFEMP2, LPL, APOC3, DCLRE1C, NCF2, SLC5A2, RAD54L, IGBP1, CHRNA4, HFE, PTPN12, TPI1, ADH1B, ASPM, CHI3L1, BMP15, PML, HBA1, CXCR1, ARNT, MMP3, FOXP3, SNCA, PRCC, GNAT2, HSD17B3, PRPF8, UCP3, KCNMB1, ADGRG1, IL13, PMM2, JPH3, AGTR1, GPI, PQBP1, EMX2, TULP1, ABCB11, PEX1, SOS1, MPZ, C7, RS1, ACOX1, THPO, KCNMA1, LAMB2, COX15, CCL2, PEX10, ATP7A, ATP6V0A4, CILP, P2RX1, ABCC6, SLC12A6, THBD, CUL4B, TAP2, AVP, ING1, SFTPA2, REN, SUCLA2, TTC8, IL11RA, DNAI1, ATP7B, HCRT, HPS6, PRODH, POU4F3, TSFM, NOS2, KCNJ2, HSPD1, PEX3, OPRM1, ASPSCR1, SCN9A, SGCG, PSEN1, RBM15, EGR2, C1GALT1C1, SLC39A4, TAF1, RP1, GDI1, PPM1D, CASP10, MTHFR, MARVELD2, PRKCH, ALOX12B, NSDHL, LEP, GUSB, GHR, FOXC2, AAAS, SIL1, IL1RAPL1, GALNT3, EGFR, TAP1, NQO1, CHRNA1, GJB1, ARSB, RAB23, NHS, ABCA3, ABHD14A-ACY1, COL4A1, SLC26A4, SCP2, PLCE1, ABCC2, TF, RSPO4, ITGA2B, GLDC, TAAR6, ATP13A2, SLC16A1, LIFR, HTRA2, PKD2, ACADM, CLCNKB, HSF4, TNFRSF10B, DGUOK, BBS2, VLDLR, TNNT3, IGF1R, SLC25A20, LDLR, ACVR1, BSND, TUFM, NT5C3A, CEBPE, TK2, AGPS, CRYGD, AMPD1, IRAK3, CAT, PSAP, XPC, IFNAR2, SIX5, IL1B, FANCC, GNS, PITX2, NPM1, CDKL5, CACNA1A, SOST, SH3TC2, CPO, LCT, SUFU, ALDOB, GLB1, ALDH2, HOXA13, CYP19A1, BCHE, SLC26A3, KLF6, F13B, IL23R, B4GALT1, COL4A4, SPINK1, PDGFRA, MYH7, COL4A5, ATM, COX10, ABCB1, MMAA, NDUFS2, TJP2, OLR1, MYH3, GHSR, JAK2, MKS1, SURF1, ABCC8, NR3C1, SLC34A1, TYRP1, MET, ELP1, LGALS2, APP, LITAF, GOLGA5, LRP6, NF1, MMUT, CAPN10, SLC25A19, KRT10, SPTB, NKAIN2, ATRIP, CHRNB1, SRPX2, DLG3, NF2, ACAD9, SCN4A, HAMP, CSF1R, MPV17, USH2A, HGD, WAS, FSHR, EIF2B1, GNE, GCK, MSH3, HSD17B4, FRAS1, OTC, POMT2, GATA3, FANCI, BRCA2, RLBP1, ALS2, PNPO, CYP11B1, PTCH2, PGAM2, AGPAT2, FGFR4, BLOC1S3, DRD5, FOXE3, FUT6, PLP1, MESP2, NOTCH1, PKD1, LDHB, FGA, CDK5RAP2, PEX14, COLQ, DSPP, CTLA4, FGF23, SLC25A22, VAPB, ECM1, EWSR1, TNNI3, HEXB, CYP11B2, SLC12A3, PDGFRL, TBX21, ZDHHC15, TALDO1, ENAM, B4GALT7, MTM1, MGP, F10, MIP, MCCC1, CLDN16, ARX, PUS1, ELAC2, CDH23, PLA2G7, RP9, XBP1, LIPH, SACS, HRG, GJC2, PSAT1, MUTYH, SYCP3, SUMO1, RPIA, FGFR1, HRAS, ALG12, SSX1, PDP1, DSP, LEMD3, CNTNAP2, OFD1, PRPS1, SLURP1, AQP2, ASPN, FXN, FLNB, GLRA1, CRBN, FANCE, IRF4, ADRB3, IRF6, CASQ2, KRT5, APRT, ABCG5, KIT, ABCA4, HPRT1, ACADL, SLC25A15, CLN6, ADA, BLMH, TBP, ALG2, HPS5, XK, SMPD1, SCNN1B, MPO, PIKFYVE, CNGB3, EXT1, TDP1, MSR1, CYBA, GJA8, MYO6, CRELD1, ITM2B, PRKAG2, LHX4, CA4, BCKDHB, HYLS1, RUNX1, SMARCAL1, SLC2A10, KRT8, SERPINI1, TTR, SPR, DNMT3B, PC, AUH, FECH, LMBR1, RYR2, INVS, PAX3, PMP22, C1QA, TBXA2R, UNG, MDM2, GYPA, MOCS1, ATXN2, IL4I1, DTNA, DAZL, POU3F4, ENO3, STOX1, COQ2, NR0B2, HMCN1, GLRB, RFXANK, ERCC2, EGLN1, OPN1SW, FUT2, PTGDR, TBXT, PAX2, SETX, TAFAZZIN, PPARG, SLC22A12, RHO, LORICRIN, PROK2, MYH6, ATP1A3, HTR2A, PDHB, CALCR, KRT6B, ALG6, MANBA, FANCM, TNNT2, LMNB2, UNC13D, DPYD, SLC2A4, GAA, YTHDF2, RPS24, MYO15A, SOCS3, RB1CC1, MPDU1, KRT18, IGLL1, DMGDH, PROC, PDSS1, SALL1, LHCGR, HSPG2, PROM1, PALLD, SDHD, XDH, TRPC6, XYLT1, AGL, NFKBIL1, DRD4, COL9A1, ZAP70, RET, EYA4, ALDOA, ETFDH, FOXL2, ACVR1B, MUC7, H6PD, ABCB4, RGS4, ROR2, PTH, EDNRB, AGTR2, DNAJC19, SEMA3E, NSMF, SOX2, FGD4, TNNT1, PEX7, RP2, FRMD7, MVK, LDHA, C6, PNP, CYP7B1, ARHGEF6, GP9, KIF21A, SLC17A5, PITX3, EN2, TSC1, PAH, PEX5, SCN1A, DISC1, PPARGC1B, NOS3, TFAP2B, RELN, FBN2, ERCC5, RPS6KA3, UTP4, EFNB1, ANOS1, BBS12, IL2RG, AKR1C2, PDGFRB, SLC34A2, MCOLN1, ALDH3A2, WWOX, BRAF, DCN, UQCRB, FTO, FLG, SH3BP2, BTK, MINPP1, HMOX1, TCF4, TIMP3, HTT, PDGFB, ESR1, CDKN1B, WNK1, SLC4A11, GRK1, ATP2B2, GCLC, AANAT, TIRAP, SCNN1A, DBT, MSH2, BRIP1, NDUFS7, SELE, SLC6A8, SORL1, PLN, GSN, IL7R, NME8, PMS1, TBX5, OPN1LW, ERCC4, FH, HK1, IL1RN, CST3, NPC1, APC, LAMC2, CEP290, LMAN1, NOS1, FSHB, LRP5, COL1A1, TYROBP, ZFPM2, GAD1, KCNJ11, BCL10, LBR, TBX3, COCH, NR4A2, UROS, PSEN2, KRT9, COL6A2, IL2RA, MLC1, SLC5A1, CD8A, ROM1, RUNX2, GATA4, COG7, CD36, DCC, PABPN1, MOCS2, TBX22, LAMA2, ALAS2, ACTN4, GALK1, PHOX2A, AR, CD3E, COL4A6, CTNS, TAL1, ATXN1, TACSTD2, RNF6, PIK3CA, F8, PAFAH1B1, PRF1, GNAT1, NODAL, SELL, GARS1, AKT2, CLCF1, RHAG, ALG8, TGM1, BLNK, HLA-C, TRMU, COL8A2, PINK1, FOXP2, CYP2C8, CETP, LAMP2, ARL6, ATP2A2, TRIM37, RDH5, HADHB, FCGR3A, PDE11A, STK11, DES, TPM1, AIPL1, PDCD1, GLUL, COL6A3, PTPRJ, F7, MC2R, CYP1B1, IQCB1, PDSS2, MYL2, ZIC2, YARS1, SMN1, CPN1, P2RX7, BBS7, MLH1, GLA, FBP1, FBN1, HOXD4, GCH1, OGG1, CXCR4, MTRR, FREM2, RAG2, EMD, PAX7, HBA2, ETFB, RDX, SHOX, ARSL, KCNH2, CELF6, HNMT, DKC1, TCAP, ODC1, UPB1, WNT3, PLEC, FGF10, PIGM, F12, IFNGR1, AGT, IRS1, GNB3, NPR2, ELOVL4, HSPB1, COL9A3, RASA1, CYP17A1, MYH9, PRG4, IRF1, IRAK4, GLUD1, GBA1, MUSK, CYP27B1, BDNF, MAN2B1, PDX1, PHB1, CDH3, CLINT1, ALAD, PSMA6, AKAP10, EBP, CTSC, HYAL1, MYH8, TEK, HGSNAT, ELN, TGFB1, NDUFV1, RPS19, ENPP1, TGM6, CDH1, GNAS, JAK3, SMARCB1, NEFH, PTPRC, FLNA, CHRND, GUCA1A, ALDH6A1, SFTPB, TPMT, FGFR3, THRB, AICDA, RAD54B, MRAP, TH, PDE4D, UCHL1, MAF, PCM1, KLF11, MYBPC3, CHST6, CLDN14, ESCO2, KLKB1, NOS1AP, MAML2, COL5A1, PTGIS, PAX6, NPHP1, ALMS1, PHKG2, CDAN1, IFIH1, GJB6, DLL3, PCSK9, NIPA1, GPD2, GLI3, IDUA, SLC25A13, UMOD, ME2, ANTXR2, ST14, IVD, SQSTM1, SMS, MS4A2, TFR2, DRD2, CNGB1, TSC2, KCNC3, MYL3, FTH1, ABCA12, GJA1, DUOX2, KCNQ2, SLC7A7, ABCA1, PCCA, IL4R, CRLF1, AMHR2, CYP2C9, RAB27A, DNAH11, MAD1L1, CSRP3, MECP2, GAMT, OAS1, PTPN22, RPGRIP1, KRT3, SPTBN2, AP1S2, MYH14, FKBP5, GHRL, ADAMTS10, ALG10, G6PC1, IFNG, AHI1, LMNA, TNFRSF1A, PANK2, CDKN2A, ERBB2, FLCN, ARHGAP26, PEX12, COL11A2, KRT14, KDR, TNFRSF11B, IHH, IGF2R, SLC4A4, HAVCR1, NTRK1, ZNF81, NFKBIA, MCC, DMBT1, AMH, SPTLC1, STAT5B, MYO5A, PROS1, SLC16A2, RAPSN, BARD1, GPC3, SUMF1, APOE, SLC34A3, NAGS, IL12RB1, SBDS, PLAG1, KCNE2, TNFSF4, C3, AHCY, AP3B1, ANO5, DBH, WNK4, BEST1, GLIS3, USF1, RAB3GAP2, RGS9BP, BMPR1A, HCCS, ETV6, AXIN1, HPS1, MAPT, ATPAF2, DCTN1, CEMIP, NDUFV2, PEX16, PPP1R3A, HMGCS2, COL4A3, HOXA1, ARHGEF12, CD2AP, CPS1, ROBO3, BAX, ANKH, DLC1, SELENON, DDB2, ABCD1, FANCD2, GYS2, MAT1A, ACVRL1, DMD, MMP20, PNPLA2, CX3CR1, CPT2, PEPD, CRYBA4, PRNP, GALC, LRAT, MCFD2, GJB3, FANCA, SLC35C1, DLX3, CAV3, COL2A1, CRYAA, CRYBA1, MCPH1, GSDME, RECQL4, GCNT2, F13A1, ATR, TCF7L2, UNC93B1, CLCN7, FGD1, OCA2, SLC40A1, LHB, PTPN1, SLITRK1, STX11, ACE, CP, LHX3, P2RY12, SLC35A1, PDE6H, L2HGDH, MLH3, ADAMTS13, GYPC, TNNC1, TLR4, BMPR1B, AMN, IGF1, NOTCH2, RAG1, RB1, PEX13, PALB2, ESPN, COL5A2, F11, AURKA, SOX18, FLT4, ROBO2, MCCC2, HPS4, MASP2, SLC6A4, SYNE1, BBS5, MYC, NHLRC1, CREBBP, EIF2B2, GCLM, TTPA, WT1, ITGA6, IGHMBP2, WASHC5, FOXC1, BUB1, CFL2, CRYBB1, LGI1, TSPYL1, MSX2, EPX, NDUFS1, SOX10, GBE1, TYMP, LIG4, SGCB, TRIM24, PPP2R2B, MTMR14, CTH, MEX3C, ICAM1, TBX4, ATRX, PER2, EFHC1, PDE6A, ETFA, NPC2, CRYM, EIF2AK3, LMNB1, PHF11, CD59, POMC, GDF5, CHM, MYO7A, PPOX, POMGNT1, SNAP29, GLO1, PHKA1, XIAP, ITGA7, TEAD1, LRPPRC, KIF1B, CTDP1, SCN1B, SC5D, AVPR2, NRL, VSX1, DYSF, RFX5, C1QB, TMPRSS3, GRN, TSHR, NSD3, MERTK, PAX8, RGR, SLC22A5, ABAT, TYR, SEC23A, DIAPH1, MR1, OTOA, HMGA2, RYR1, CHIC2, JUP, LIPC, OPHN1, CUBN, ADRB2, PLEKHG5, G6PD, CBS, BCR, TIMM8A, CALCA, PGK1, SFTPC, SIX3, USH1C, SUMO4, LFNG, MAP3K8, JAG1, NR3C2, SERPINA3, XPNPEP2, EDN3, DIAPH2, SCNN1G, POMT1, MC4R, GUCY2D, PYGM, COL6A1, PAX9, ACAT1, DDC, SLC3A1, IL12B, CASR, CHEK2, ARL11, FLT3, SGCA, ACADSB, PON2, ABCG8, TNFRSF11A, EDAR, SAG, VCP, CA2, MEF2A, EIF2B5, ADAR, MLYCD, KIFBP, DHCR24, HLA-G, PCSK1, CTSK, AMT, MAMLD1, MID1, KRT1, FCGR2A, PTGER2, KCNQ1, NTRK2, LZTS1, MXI1, REEP1, LDLRAP1, RGS9, ALOXE3, EXT2, LIPI, NDN, SSX7, NDRG1, ATXN10, CHRNE, ADAMTS2, ARFGEF2, EIF2B3, ECE1, CD209, DPM1, SEMA4A, MYH2, FSCN2, CLN8, TBX6, LMX1B, KERA, EHMT1
